Paper: PMC9312698
Source: Rummagene, which extracts columns of genes from supplementary tables. Genes are given as human symbols even where the study used another organism, and not in the table's order.

Column: biomolecules-12-00916.nxml--Gene
Caption: when comparing these data with miRNA Targetscan predictions, only one consistent correlation was found (**Table 6**)  Significant miRNA Targetscan predictions for eIFs analyzed in this study. Targets were sorted according to the context score [37]EIF4E1BEIF4G3EIF5AL1EIF4A2EIF4A3EIF2B2EIF4EEIF1EIF2S3EIF4HEIF4EBP2EIF2S1EIF2AK2EIF2AK1EIF5EIF3HEIF5AEIF5B
Genes (14): EIF5A2, EIF4E3, EIF4B, EIF2AK2, EIF5, EIF5A, EIF1AX, EIF2B3, EIF4A1, ANKHD1-EIF4EBP3, EIF4EBP1, EIF2B2, EIF5AL1, EIF2AK4

Column: biomolecules-12-00916.nxml--eIF_Gene
Genes (18): EIF5B, EIF4E, EIF5AL1, EIF4G3, EIF3H, EIF1, EIF5A, EIF4E1B, EIF2S3, EIF4H, EIF4A2, EIF2S1, EIF2AK1, EIF4A3, EIF4EBP2, EIF5, EIF2B2, EIF2AK2
